Paper: PMC3787442
Gene lists read by software from the paper's tables and supplementary files (Rummagene). Names were converted to human gene symbols, whatever the organism studied; row order is not kept.

Column: sensors-08-07241.pdf-33-S15
Genes (5): RPS16 RPS17 RPS18 RPS19 RPS20
